Paper: PMC6276416
Source: Rummagene, which extracts columns of genes from supplementary tables. Genes are given as human symbols even where the study used another organism, and not in the table's order.

Column: JIR2018-7897263.nxml--Unnamed_0
Caption: CXCL12, and CCL2 chemokines, as well as of IL-20 and SOCS3 in keratinocyte cultures (**Table 2**)  Tofacitinib effects on the expression of inflammatory molecules induced by IL-22 in keratinocytesMembrane moleculesICAM1HLA-DRMHC-IChemokinesCX3CL1CXCL1CXCL8CXCL10CXCL12CXCL16CCL1CCL2CCL5MIFCytokines, AMPs, SOCSIL-6IL-20LL-37HBD2S100A7SOCS3
Genes (14): CCL1 CCL2 CCL5 CX3CL1 CXCL1 CXCL10 CXCL12 CXCL16 CXCL8 ICAM1 IL6 MIF S100A7 SOCS3
